Gene lists read by software from the paper's tables and supplementary files (Rummagene). Names were converted to human gene symbols, whatever the organism studied; row order is not kept.

Genes (13): CES1, FMO3, FMO5, UGT1A1, UGT1A3, UGT1A4, UGT1A6, UGT1A9, UGT2B10, UGT2B15, UGT2B17, UGT2B4, UGT2B7
Column: 41598_2019_Article_45778.nxml--Enzymes; 41598_2019_45778_MOESM1_ESM.docx-0-Unnamed_0
Caption: %CV values for all non-CYP enzymes considered in the studies, are depicted in Table **2**  Quantitative information based on pre-analyzed hepatic non-CYP abundance data in liver microsomes. %CV, CI, and k represent % coefficient of variation, confidence interval and number of studies, respectivelyUGT1A1IIIIIUGT1A3UGT1A4UGT1A6UGT1A9UGT2B4UGT2B7UGT2B10UGT2B15UGT2B17CES1FMO3FMO5

Paper: PMC6609630
